Paper: PMC3442244
Source: Rummagene, which extracts columns of genes from supplementary tables. Genes are given as human symbols even where the study used another organism, and not in the table's order.

Column: NIHMS49214-supplement-1.xlsx-Supplementary_Table_2-Unnamed_25
Caption: at genome-wide significance (P < 5 × 10−8) (Table 1, Supplementary Fig. 3 and **Supplementary Table 2**)
Genes (56): ADAMTS9, ADCY5, ANK1, ANKRD55, AP3S2, BCAR1, BCL11A, C2CD4A, CCND2, CDKAL1, CILP2, DGKB, DUSP8, FTO, GCC1, GCKR, GIPR, GLIS3, GRB14, HMG20A, HMGA2, HNF4A, IGF2BP2, IRS1, JAZF1, KCNJ11, KCNK16, KCNQ1, KLF14, KLHL42, MAEA, MC4R, MTNR1B, NOTCH2, PEPD, PPARG, PRC1, PROX1, PSMD6, PTPRD, RBMS1, SLC30A8, SPRY2, SRR, TCF7L2, THADA, TLE1, TLE4, TP53INP1, UBE2E2, VPS26A, WFS1, ZBED3, ZFAND3, ZFAND6, ZMIZ1
